Paper: PMC9525781
Gene lists read by software from the paper's tables and supplementary files (Rummagene). Names were converted to human gene symbols, whatever the organism studied; row order is not kept.

Column: BMRI2022-3235238.nxml--ID
Caption: genes (MET, MMP9, MUC4, SEMA3D, and TSLP) used to construct the model were identified (**Table 3**)  Multivariate Cox analysis resultsMETMMP9MUC4SEMA3DTSLP
Genes (5): MMP9, SEMA3D, MET, TSLP, MUC4
